Paper: PMC8222256
Source: Rummagene, which extracts columns of genes from supplementary tables. Genes are given as human symbols even where the study used another organism, and not in the table's order.

Column: 41467_2021_24206_MOESM5_ESM.xlsx-Sheet1-Unnamed_3
Caption: cells compared to ATRX KO cells and immunoprecipitation using a control IgG antibody (Fig. **2**)  Supplementary Data 2
Genes (857): AATF ABLIM1 ABLIM3 ACIN1 ACSL4 ACTB ACTN1 ACTN2 ACTN4 ACTR5 ADAR ADARB1 ADD1 ADNP AFAP1 AFAP1L1 AFF4 AFG2A AFG2B AGRN AHCTF1 AHDC1 AHNAK AHNAK2 AKAP17A AKAP8 AKAP8L ALB ANAPC1 ANAPC2 ANAPC4 ANAPC5 ANAPC7 ANKHD1 ANKRD11 ANKRD17 AP2A1 AQR ARG1 ARHGAP11A ARHGAP21 ARHGAP23 ARHGAP42 ARHGEF11 ARHGEF17 ARHGEF2 ARHGEF40 ARID1A ARID5B ARNT ASCC2 ASCC3 ASH1L ASH2L ATAD2 ATAD2B ATAD5 ATR ATRX ATXN2L BARD1 BAZ1A BAZ1B BAZ2A BBX BCLAF1 BICD2 BLM BMS1 BOP1 BRD1 BRIX1 BRPF1 BRWD1 BRWD3 BUD13 C1orf35 CACTIN CAD CALD1 CAPRIN1 CBX2 CBX4 CBX8 CCAR1 CCAR2 CCDC137 CCNK CD2AP CDC16 CDC23 CDC27 CDC5L CDCA2 CDK11B CDK13 CEBPZ CENPB CENPC CENPI CENPT CEP131 CGNL1 CHAMP1 CHD1 CHD2 CHD3 CHD4 CHD5 CHD6 CHD8 CHD9 CHERP CIT CIZ1 CLASP1 CLASP2 CLASRP CLSPN CNOT1 CNOT12 COBL COIL COL18A1 COL5A1 COPA COPB1 COPB2 COPG1 COPG2 CORIN CPSF1 CPSF2 CPSF3 CRACD CRNKL1 CRYBG1 CSE1L CSTF3 CTCF CTCFL CTNNA1 CTNND1 CTR9 CTTN CUL4A CUL4B CWC22 DAPK1 DAPK3 DAXX DBN1 DCD DCTN1 DDB1 DDX1 DDX10 DDX17 DDX18 DDX20 DDX21 DDX23 DDX24 DDX27 DDX31 DDX3X DDX3Y DDX41 DDX42 DDX46 DDX5 DDX50 DDX51 DDX52 DDX54 DDX60L DENND2B DHX15 DHX29 DHX30 DHX33 DHX35 DHX37 DHX57 DHX8 DHX9 DIDO1 DIXDC1 DKC1 DLG5 DNTTIP2 DOCK7 DROSHA DSG1 DSP DST DYNC1H1 DYNC1I2 EBNA1BP2 EEF1A1 EFTUD2 EHMT1 EIF3A EIF3B EIF3C EIF4A1 EIF4G1 EIF4G2 ELOA EMSY EP400 EPB41 EPB41L2 EPPK1 EPRS1 ERC1 ERH ESF1 EWSR1 EXOC4 EXOSC10 EYS FAM120A FANCD2 FANCI FASN FBL FBXO11 FHOD3 FIP1L1 FLG2 FLII FLNA FLNB FLNC FMR1 FNBP4 FRYL FTSJ3 FUS FXR1 FXR2 G3BP1 GAPDH GAS2L1 GAS2L3 GATAD2A GATAD2B GCN1 GEMIN4 GEMIN5 GHDC GIGYF2 GLI2 GLYR1 GNL2 GNL3 GNL3L GPATCH1 GPATCH4 GPATCH8 GSDMA GTF2I GTF3C1 GTF3C2 GTF3C4 GTPBP4 H2BC11 H2BC12 H2BC26 H4C1 HASPIN HCFC1 HCFC2 HDLBP HEATR1 HELLS HERC2 HERC5 HJURP HNRNPA2B1 HNRNPK HNRNPL HNRNPM HNRNPR HNRNPU HNRNPUL1 HNRNPUL2 HP1BP3 HRNR HSP90AA1 HSP90AB1 HSPA1A HSPA1L HSPA5 HSPA6 HSPA8 HSPG2 HTATSF1 IGF2BP1 IGF2BP3 IK ILF3 INCENP INF2 INO80 INTS1 IPO8 IQGAP1 IQGAP3 ITPKB JADE1 JUP KANK1 KANK2 KAT6A KAT6B KAT7 KDM1A KDM5A KHDRBS1 KIAA1217 KIAA1671 KIF14 KIF18A KIF18B KIF20A KIF20B KIF23 KIF2A KMT2A KMT5B KNL1 KNOP1 KPLCE KPNA2 KPNB1 KPRP KRI1 KRT1 KRT10 KRT13 KRT14 KRT15 KRT16 KRT17 KRT18 KRT19 KRT2 KRT23 KRT27 KRT3 KRT4 KRT5 KRT6A KRT6B KRT7 KRT71 KRT72 KRT73 KRT74 KRT75 KRT76 KRT77 KRT78 KRT79 KRT8 KRT9 LAMA5 LAMC1 LARP1 LARP1B LARP4 LARP4B LARP7 LAS1L LENG8 LEO1 LIMA1 LIMCH1 LMNA LMNB1 LMO7 LOC102724159 LRIF1 LRP1 LRRFIP1 LRRFIP2 LUC7L2 LUZP1 LZTS2 MACF1 MAGED2 MAML1 MAP1B MAP3K20 MAP4 MAP7 MAP7D1 MAP7D3 MAPT MARK1 MARK2 MARK3 MATR3 MCM10 MCM2 MCM3 MCM3AP MCM4 MCM5 MCM6 MCM7 MDC1 MDN1 MECOM MECP2 MED12 MEN1 MEPCE METTL3 MFAP1 MICAL3 MIDEAS MISP MKI67 MLLT1 MOV10 MPHOSPH10 MPHOSPH8 MPRIP MRE11 MSH2 MSH6 MTA1 MTA2 MTCL1 MTCL2 MTOR MTREX MYBBP1A MYCBP2 MYH10 MYH11 MYH13 MYH14 MYH6 MYH9 MYL12B MYL6B MYLK MYO10 MYO18A MYO1B MYO1C MYO1E MYO5A MYO5B MYO5C MYO6 MYO9A NAT10 NAV1 NAV2 NBN NCAPD2 NCAPD3 NCAPG2 NCBP1 NCBP3 NCKIPSD NCOA5 NCOR1 NCOR2 NES NEXN NFAT5 NIPBL NKRF NKTR NOC2L NOC3L NOL10 NOL6 NOL8 NOL9 NOLC1 NOM1 NOP14 NOP2 NOP56 NOP58 NPHP4 NPM1 NPNT NR3C1 NSD1 NSD2 NSF NUAK1 NUCLEOLIN NUFIP2 NUMA1 NUP133 NUP153 NUP160 NUP188 NUP98 NVL NXF1 OBSL1 OGT ORC1 PABPC1 PABPC1L2A PABPC4 PAF1 PALM2AKAP2 PARN PARP1 PATZ1 PAXBP1 PBRM1 PDCD11 PDS5A PDS5B PEAK1 PELP1 PES1 PFKP PHC1 PHC2 PHC3 PHF14 PHF2 PHF3 PHF8 PHIP PHLDB2 PHRF1 PIK3R4 PKP2 PKP3 PLCD3 PLEC PLEKHG3 PNISR PNN POGZ POLDIP3 POLR1A POLR1G POLR2A POLR2B POP1 PPFIBP1 PPL PPM1D PPP1CB PPP1R12A PPP1R12B PPP1R12C PPP1R13L PPP1R18 PPP1R9B PRKDC PRMT5 PRP4K PRPF3 PRPF40A PRPF6 PRPF8 PRRC2A PRRC2B PRRC2C PRUNE2 PSMD2 PUM3 PWP2 PWWP2A QSER1 RACGAP1 RAD50 RAI1 RAI14 RALGAPB RANBP2 RAVER1 RBBP6 RBM10 RBM12B RBM14 RBM15 RBM15B RBM19 RBM25 RBM26 RBM27 RBM28 RBM34 RBM39 RBM5 RBM6 RBMX RECQL5 RFC1 RFX1 RICTOR RIF1 RIOK1 RIOX1 RNF20 RNF213 RNPS1 RPA1 RPL13 RPL18 RPL19 RPL23 RPL24 RPL27A RPL3 RPL4 RPL6 RPRD2 RPS11 RPS13 RPS24 RPS26 RPS3 RPS3A RPS4X RPS6 RPS8 RPS9 RRBP1 RRP12 RRP1B RRP8 RSBN1 RSBN1L RSF1 RSL1D1 S100A7 SACK1H SAFB SAFB2 SART1 SART3 SCAF1 SCAF11 SCRIB SDAD1 SEC16A SEMA3C SENP3 SERPINB12 SETD2 SETD5 SETX SF1 SF3A1 SF3B1 SF3B2 SF3B3 SFPQ SFSWAP SGO2 SH2D4B SH3BP4 SHCBP1 SHROOM3 SIPA1 SIPA1L1 SIPA1L2 SIPA1L3 SLAIN2 SLTM SLU7 SMARCA1 SMARCA2 SMARCA4 SMARCA5 SMARCC1 SMARCC2 SMC1A SMC2 SMC3 SMC4 SMCHD1 SMTN SND1 SNRNP200 SNW1 SON SPATS2 SPATS2L SPECC1 SPECC1L SPEN SPTAN1 SPTB SPTBN1 SPTBN2 SPTBN4 SPTY2D1 SRGAP2 SRP68 SRP72 SRPK1 SRPK2 SRRM1 SRRM2 SRRT SSRP1 STAU1 STRBP SUGP2 SUPT16H SUPT5H SUPT6H SUZ12 SVIL SYMPK SYNCRIP SYNM SYNPO SYNPO2 TAF15 TAF4 TANC2 TASOR TASOR2 TBL3 TCERG1 TCF12 TCF20 TCOF1 TDRD3 TENT4B TEX10 TFIP11 TGM3 THAP4 THOC1 THOC2 THOC5 THRAP3 TJP1 TJP2 TLN1 TMPO TNRC18 TONSL TOP2A TOP2B TOP3A TP53BP1 TPRN TRA2B TRIM24 TRIM28 TRIM41 TRIO TRIOBP TRIP12 TRIP4 TRMT1L TRRAP TSPYL2 TSR1 TTBK2 TTF1 TTN TUBA1B TUBA4A TUBB TUBB4A TUBB4B TUBGCP2 TUBGCP3 TUBGCP4 TUBGCP6 U2SURP UACA UBAP2 UBAP2L UBB UBE3C UBR5 UBTF UHRF1 UNC45A URB1 URB2 USP36 USP39 USP42 UTP14A UTP18 UTP20 UTP25 VIM VIRMA WAPL WDR11 WDR3 WDR33 WDR36 WDR43 WDR46 WDR76 WIZ WRN WRNIP1 XAB2 XPC XRCC5 XRCC6 XRN2 YBX1 YBX3 YLPM1 YTHDC1 YTHDC2 ZBTB11 ZBTB21 ZC3H11A ZC3H13 ZC3H18 ZC3HAV1 ZCCHC8 ZFC3H1 ZFP37 ZFR ZMYM3 ZMYM4 ZMYND11 ZMYND8 ZNF106 ZNF148 ZNF185 ZNF280C ZNF281 ZNF318 ZNF326 ZNF48 ZNF512 ZNF512B ZNF574 ZNF629 ZNF638 ZNF644 ZNF668 ZNF687 ZNF770 ZNF800
